Paper: PMC11090944
Source: Rummagene, which extracts columns of genes from supplementary tables. Genes are given as human symbols even where the study used another organism, and not in the table's order.

Column: 13402_2023_891_MOESM1_ESM.docx-4-QT-PCR_primers
Genes (11): CLDN1 CT45A1 DACT1 FN1 KISS1 LCP1 LMCD1 OXTR PLAC8 PSG6 SERPINB3
